Source: Rummagene, which extracts columns of genes from supplementary tables. Genes are given as human symbols even where the study used another organism, and not in the table's order.

Genes (21): ARG1 CSF2 CSF3 IFNG IL10 IL15 IL2RA IL4 IL6 KLRK1 LY9 MYC NCR1 NCR3 PDCD1 PDCD1LG2 PTGER4 STAT3 TGFB1 TNF VEGFA
Column: 44387_2025_60_MOESM1_ESM.pdf-1-IL1B

Genes (15): BCL2L1 BIRC5 CHRNA1 CXCL10 CXCL9 FAS GIP GLUL IFNA1 IL2RA JUN PDCD1LG2 PIK3CD TCL1A VIM
Column: 44387_2025_60_MOESM1_ESM.pdf-1-Unnamed_7

Genes (42): ARG1 CCL2 CD19 CD4 CD69 CD8A CSF2 CSF3 CTLA4 CXCL8 ENPP1 FCGR3A FOXP3 G6PC1 G6PD GZMB IFNA1 IFNG IL10 IL15 IL17A IL18 IL1A IL1B IL2 IL2RA IL4 IL6 IL6ST KLRK1 LRP3 LY9 MYC NCR1 NCR3 PDCD1 PRF1 PTGER4 STAT3 TGFB1 TNF VEGFA
Column: 44387_2025_60_MOESM1_ESM.pdf-2-Unnamed_0

Genes (14): BACH2 BCL6 BCR C3 C5AR1 CD55 CD59 CD79A INSIG1 MTOR PIK3CG PLCG2 PRDM1 SLAMF6
Column: 44387_2025_60_MOESM1_ESM.pdf-322-Unnamed_0

Genes (17): AKT1 ARID1A CD274 CD4 CD47 CDH2 CLDN1 CSF1 CTNNB1 FCGR3A G6PC1 IL1B PDCD1 PDCD1LG2 PDE4C SPP1 TNF
Column: 44387_2025_60_MOESM1_ESM.pdf-323-Unnamed_0

Genes (11): CD19 CD4 CTLA4 FOXP3 GZMB IL10 IL2 PDCD1 PDCD1LG2 PRF1 TNF
Column: 44387_2025_60_MOESM1_ESM.pdf-324-CD8

Genes (13): BCR CD4 CD40 CD40LG CD79A CXCL13 DDX3X DDX3Y IL10 MTOR PHGDH PRMT1 TIGIT
Column: 44387_2025_60_MOESM1_ESM.pdf-325-Unnamed_0

Paper: PMC12846910
